Source: Rummagene, which extracts columns of genes from supplementary tables. Genes are given as human symbols even where the study used another organism, and not in the table's order.

Genes (8): BCAT1, PNPLA2, PLIN2, LIPE, BCAT2, PLIN1, DGAT1, FASN
Column: DataSheet_1.docx-1-Gene
Caption: O-acyltransferase 1 (DGAT1), perilipin 1 (PLIN1), perilipin 2 (PLIN2). For primer sequences, please, see **Supplemental Table S1**  Click here for additional data file

Paper: PMC8716486
